Paper: PMC4654921
Gene lists read by software from the paper's tables and supplementary files (Rummagene). Names were converted to human gene symbols, whatever the organism studied; row order is not kept.

Column: 13567_2015_279_MOESM9_ESM.xls-5B-Unnamed_1
Genes (29): MYD88, IRF5, CCL3, TLR1, CASP8, TLR9, IRF7, TLR8, TLR2, CXCL9, RELA, TOLLIP, NFKBIA, RAC1, CD80, IL1B, FADD, CHUK, STAT1, MAPK8, IL12B, IRF3, AKT1, TLR3, TLR6, JUN, CTSK, TRAF6, TLR7

Column: 13567_2015_279_MOESM7_ESM.docx-0-KEGG_GENE_NAME
Genes (21): SIKE1, JUN, TIRAP, TRAF2, AZI2, NFKBIA, NFKB1, AKT1, TKFC, TLR5, TLR1, CCL5, FADD, TBK1, CCL3, CXCL9, PIN1, MYD88, ISG15, IRF7, CASP10

Column: 13567_2015_279_MOESM6_ESM.docx-0-KEGG_GENE_NAME
Genes (10): NLRX1, TAB1, CXCL9, TRAF2, TLR1, TIRAP, FOS, IRAK1, TANK, IL12B

Column: 13567_2015_279_MOESM8_ESM.docx-0-Unnamed_0
Genes (24): STING1, NFKBIA, CHUK, IL12B, CXCL8, FADD, IRF3, PIN1, DDX3X, IRF7, RIGI, IKBKG, OTUD5, DHX58, CYLD, IFIH1, ATG12, TRAF6, MAPK8, TRIM25, RELA, IKBKE, ISG15, CASP8

Column: 13567_2015_279_MOESM8_ESM.docx-0-Unnamed_5
Genes (36): TLR2, CASP8, TRAF6, TAB2, NFKBIA, RELA, CXCL8, IKBKG, CTSK, CD40, TLR6, IRF5, CHUK, MAP2K2, FADD, TLR9, IRF7, MYD88, TLR7, JUN, IRF3, RAC1, IL12B, CD80, IKBKE, MAPK8, TLR3, STAT1, AKT1, TLR1, IL1B, CCL3, TLR8, SPP1, CXCL9, TOLLIP

Column: 13567_2015_279_MOESM3_ESM.xlsx-2B-Unnamed_1
Genes (7): TLL2, CYP27B1, CD109, ENPP7, GART, SLC22A13, SCNN1B
